Gene lists read by software from the paper's tables and supplementary files (Rummagene). Names were converted to human gene symbols, whatever the organism studied; row order is not kept.

Genes (7): CCL2, GAPDH, GMFG, GPR65, ITGA1, RNF144A, YY1
Column: 12032_2021_1631_MOESM1_ESM.docx-2-Genes
Caption: Supplementary file1 (DOCX 42 kb)

Paper: PMC8807444
